Paper: PMC12415964
Gene lists read by software from the paper's tables and supplementary files (Rummagene). Names were converted to human gene symbols, whatever the organism studied; row order is not kept.

Column: djaf137.nxml-Table_1-Target
Genes (5): ANGPTL4, CETP, ANGPTL3, PCSK9, APOC3
